Paper: PMC11998287
Source: Rummagene, which extracts columns of genes from supplementary tables. Genes are given as human symbols even where the study used another organism, and not in the table's order.

Column: 13059_2025_3566_MOESM3_ESM.xlsx-BLCA-target_gene
Genes (112): ACTB, ADAM12, ANGPT2, ANKRD28, ATF3, BTG1, BTG2, CCDC80, CCL2, CCN1, CCN2, CCND1, CCND2, CD276, CDC42SE1, CDK17, CDKN1A, CLDN1, CMTM3, COL1A2, COL3A1, COL4A1, COL4A2, COL5A1, COL5A2, COL8A1, COXFA4, CRISPLD2, DDIT4, DKK1, DUSP2, DUSP6, EHD2, EPAS1, ERO1A, FOXQ1, FSCN1, FSTL1, GATA3, GEM, GLUL, GPRC5A, GRHL1, HBEGF, HMGB2, ID3, IGFBP5, ITGB1, IVNS1ABP, JAG1, KDM6B, KLF4, KLF5, KRT7, LAMC2, LDHA, MAFB, MAGI1, MALL, MAP3K11, MARCKSL1, METTL15, MMP14, MMP2, MT1E, MUC1, MXD1, MYC, MYH9, MYO1B, NDRG1, NDRG2, NEDD9, NET1, NFATC1, NFKBIA, OVOL1, P3H1, P4HA1, PARVA, PDLIM7, PHACTR2, PMAIP1, PRKCH, RAB11FIP1, RAP2B, REL, S100P, SERPINH1, SFRP2, SGK1, SLC16A3, SLC7A5, SOD2, SPARC, SPTBN1, STAT1, TGFBI, TLN1, TMSB4X, TNFAIP3, TPM1, TPM4, TRAF4, TUBB2A, UBC, VEGFA, WWTR1, YOD1, ZFP36L2, ZNF281, ZNF430

Column: 13059_2025_3566_MOESM3_ESM.xlsx-CHOL-target_gene
Genes (281): ACAA2, ACSL1, ACTN4, ADAM17, ADD3, AHR, ALOX5AP, AMPD2, ANKRD28, ANPEP, APOBEC3C, APOL6, ARL5B, ATF3, ATF5, ATP13A3, ATP2B1, ATXN2, AURKA, B2M, BBC3, BCL2L11, BLCAP, BTG2, C9orf72, CALM1, CAPRIN2, CASP10, CCDC14, CCDC69, CCDC9B, CCL2, CCL3, CCL4, CCN1, CCNB1, CCND1, CCND2, CD109, CD3D, CD55, CD93, CDIN1, CDK6, CERCAM, CLDN1, CLEC7A, CLN8, CMTM3, CNN3, COL18A1, COL3A1, COL4A1, COL4A2, CORO1A, CPE, CPEB4, CSRP2, CTNNB1, DDIT4, DDX17, DDX39B, DHFR, DIP2A, DLC1, DNAJB4, DOCK10, DUSP2, ECT2, EGR2, EHD2, EIF5AL1, ELL2, EML4, EMP1, EMP2, ENAH, ENTPD1, EPM2AIP1, ERBB3, EREG, EVI2B, F3, FAABTP, FAH, FAM53C, FBLIM1, FBN1, FEN1, FGB, FLCN, FOS, FPR1, FSCN1, FSTL1, GATA3, GBA2, GEM, GGA2, GIGYF1, GLUL, GNAS, GPRC5A, H2AX, H6PD, HACD4, HDAC9, HIF1A, HM13, HMGA1, HMGB2, HMOX1, HSPA1B, HSPA8, ID3, IDS, IER5, IFRD1, IGF2R, IGSF6, IL18, IL1B, IL6, IL6ST, INSIG1, IRF1, ITGA6, ITGB1, JARID2, JUNB, KCNK6, KCTD12, KDM6B, KLF4, KLF6, KMT2A, LDHA, LEPROTL1, LMNB2, LPP, LUZP1, MAFB, MALL, MALT1, MAPK8IP3, MARCKS, MARCKSL1, MAT2A, MCAM, MCL1, MDM2, MDM4, MGLL, MIDEAS, MIDN, MIMS2, MMP14, MSI2, MT1E, MXD1, MYC, N4BP2L2, NCK2, NDRG1, NEDD9, NET1, NFAT5, NFE2L1, NFIA, NFKBIA, NOTCH1, NR2C1, NSD2, NUCKS1, OAS2, OAZ1, OLR1, PCLAF, PCNA, PDE4D, PDE7A, PDLIM3, PDLIM7, PER2, PHACTR2, PIGM, PIK3R1, PIM2, PLAC8, PMAIP1, POGZ, PPP1R12B, PPT1, PPWD1, PRKCH, PSAP, PTPN4, PTPRF, RAB11FIP1, RAB30, RAP2B, RASSF4, REL, RGS5, RHOF, RICTOR, RORA, RPS6KA5, RYK, S100A11, S100A16, S100A8, S100P, SELPLG, SEMA7A, SERPINB9, SERPINH1, SESN3, SGK1, SH2D1A, SH3PXD2A, SIK1, SIN3A, SLC11A1, SLC16A3, SLC2A3, SLC6A6, SLC7A5, SMAD3, SMYD4, SOCS1, SOD2, SORD, SPARC, SSR3, STING1, STK10, STK17A, STX16, STX4, SVIP, TACC3, TAF1, TET2, TGFB1, THEM4, TIFA, TIPARP, TMOD3, TMSB4X, TNF, TNFAIP3, TNK2, TNRC18, TNRC6B, TP53, TP53INP1, TRAF4, TRAM2, TRIB1, TUBB, TUBB2A, UBE2C, UGCG, UGDH, VEGFA, VPS8, WWTR1, YWHAH, ZBTB20, ZEB1, ZFHX3, ZFP36, ZFP36L2, ZKSCAN1, ZNF281, ZNF430, ZNF608, ZNF621, ZNF701, ZNF708

Column: 13059_2025_3566_MOESM3_ESM.xlsx-OV-target_gene
Genes (36): ALOX5AP, CCL2, CCL3, CCL4, CCND1, CD3D, CDKN2A, CORO1A, DDIT4, EMP1, EPB41, EREG, GATA3, GLUL, HMGB2, HMOX1, IKZF3, IL1B, LAPTM4B, LDHA, LEPROTL1, MAFB, MT1E, MT1M, NFKBIA, PCLAF, PIM2, PRKCH, PRSS8, PSAP, S100A16, SELPLG, TGFB1, TNFAIP3, WWTR1, ZBTB16

Column: 13059_2025_3566_MOESM4_ESM.xlsx-mirtalk_inference-target_gene
Genes (642): A2M, AAK1, ABCC3, ABCC4, ABHD2, ABL2, ACAT2, ACSL1, ACTN1, ADA2, ADAM8, ADCY7, ADD3, ADGRE2, AGT, AHCYL1, AHNAK, AKAP12, AKAP13, ALDH2, ALDH6A1, ALDH7A1, ALDOC, ALPK3, AMPD2, AMZ1, ANKMY1, ANKRD44, ANKS1A, ANKS1B, ANXA2, ANXA5, AOPEP, AP1S2, APC, APLP2, APOC1, AQP4, ARC, ARF3, ARHGAP45, ARID5A, ARL4C, ARPC1B, ASNS, ASPH, ASTN1, ATCAY, ATF3, ATG16L2, ATP1B2, ATP1B3, ATP5F1A, ATP5IF1, ATP6AP1, ATP6V0A1, ATP6V1A, ATP6V1B2, ATXN7L3B, B3GNT5, B3GNT7, B4GALT1, BAG3, BASP1, BAZ2B, BCAN, BCHE, BCL6, BEX3, BIN1, BLCAP, BLTP1, BTAF1, BTG2, BTN2A1, C3, C5AR1, CA12, CA2, CACNG4, CADM1, CALM3, CAMLG, CAV1, CBR1, CCL2, CCN1, CCND1, CCND2, CCT6A, CD14, CD274, CD44, CD68, CD84, CD9, CDH11, CDK4, CDKN2A, CH25H, CHD3, CHD7, CHST15, CKB, CLDND1, CLU, CNN3, CNP, COL18A1, COL6A1, COL9A2, COL9A3, CORO1A, COTL1, CPE, CPM, CREB3L2, CREG1, CRIP2, CRY2, CRYBG1, CSF1, CSRP1, CSRP2, CTSB, CTSH, CTSS, CTTNBP2NL, CXCL16, CXCL8, CXCR4, CYB5B, CYBB, CYFIP2, DAGLB, DAPK1, DDIT3, DDIT4, DDR1, DDX3Y, DENND3, DENND4B, DGKA, DHCR7, DMXL2, DNAJA4, DNAJB1, DNM3, DPF2, DUSP1, DUSP4, DUSP5, DUSP6, EEPD1, EGFR, EGR2, EGR3, EHD3, EI24, EID1, EIF4A2, ELMO1, ELOVL1, EML1, ENO1, ENO2, ENTPD1, EPN2, EPS8, ERO1A, ETS2, EVI2A, EZR, F3, FAM107A, FAM107B, FAM120B, FGD4, FGFR1, FGL2, FHL1, FKBP4, FKBP5, FLNB, FMNL3, FN1, FOS, FPR1, FRMD4B, FSTL1, FTL, FYRD1, G3BP2, GAB3, GABARAPL1, GADD45A, GALNT11, GATM, GBA2, GBP1, GBP2, GEM, GFAP, GK, GLUD1, GLUL, GNA13, GNAS, GOLGA7, GOT2, GPI, GPM6A, GPM6B, GPNMB, GPR183, GPX1, GRAMD2B, GRIA3, GRK3, GRN, GSDME, GSN, H1-0, H2BC21, HAVCR2, HBEGF, HERC1, HERPUD1, HES6, HGF, HIVEP3, HK2, HLA-A, HLA-DMA, HLA-DRA, HLA-DRB1, HLA-DRB5, HLA-E, HMGCR, HMGCS1, HMOX1, HSPA5, HSPA8, HSPH1, HTRA1, ICAM1, ID2, ID3, ID4, IDH2, IDI1, IDS, IER2, IER3, IER5, IFFO1, IFI44L, IFIT2, IFIT3, IFITM3, IGFBP5, IGFBP7, IGSF21, IGSF6, INPP5D, INSIG1, INTU, IRAK2, IRAK3, ITGA5, ITGB1, ITGB2, ITGB8, ITPKB, ITPR2, ITSN2, IVNS1ABP, JUN, KANK1, KAT2A, KAT2B, KAT7, KCNN3, KCNQ2, KCNQ3, KCTD12, KIF13B, KIF16B, KIF21B, KLF10, KLF11, KLF4, KLF6, KLF9, KLHDC3, KLHL21, KPNA2, LAMA5, LAMB1, LAMP2, LAPTM5, LAT2, LDHA, LDHB, LGALS3BP, LGMN, LHFPL2, LHFPL3, LHFPL6, LIFR, LIMCH1, LMNA, LPL, LRIG1, LRP1, LRP4, LRRC8A, LRRK2, LYN, MACF1, MADD, MAFB, MAGED1, MAGED2, MAN2A1, MAN2A2, MAP1B, MAP1LC3A, MAP2K3, MAP3K8, MAPK9, MAT2A, MCM3AP, MEGF11, MFSD1, MFSD2A, MGLL, MIER3, MKNK1, MLLT11, MMP19, MMP2, MOAP1, MOB3B, MOB3C, MORF4L2, MPZL1, MT2A, MTOR, MTUS1, MYC, MYD88, MYO1F, MYO6, MYO7A, MYO9B, MYT1, NAMPT, NAV1, NBEAL2, NDRG3, NECAP1, NEK3, NEU1, NEU4, NFE2L2, NFKB1, NFKBIA, NFKBID, NFKBIE, NFKBIZ, NGRN, NINJ1, NOP2, NOTCH1, NOTCH2, NR4A1, NR4A2, NR4A3, NRIP3, NTRK2, OGFRL1, OTUD1, P2RX4, P2RX7, PABPC1, PADI2, PAG1, PANX1, PAPLN, PAPOLG, PARP2, PAX6, PBXIP1, PCDHGC3, PDE3B, PDE4B, PDGFRA, PDK4, PDZD2, PGGHG, PGK1, PGP, PI4KA, PIK3C2A, PIK3CD, PIM1, PIN1, PINK1, PIP4K2A, PISD, PKD1, PLA2G4A, PLAAT3, PLAU, PLAUR, PLD3, PLK3, PLLP, PLOD1, PLPP3, PLTP, PLXDC2, PLXNA2, PMP22, PNP, PON2, PPP1R15A, PRDX6, PREPL, PRKCB, PRKCD, PRUNE2, PTGDS, PTGS1, PTGS2, PTK2B, PTMA, PTPN6, PTPRM, PTPRO, PTPRZ1, QDPR, RANBP2, RAPGEF1, RARRES2, RASGEF1C, RASSF4, RCAN1, RCBTB2, REEP5, REL, RFX3, RGS12, RGS16, RGS2, RHBDF2, RILPL2, RNASET2, RNF144B, RNF149, RPL7, RPLP1, RPS5, RPS6KA1, RRAS, RTL8C, RTTN, RYR3, S100A16, S1PR1, SAPCD2, SAT1, SCAMP5, SCARA3, SCD, SCD5, SCG2, SCG3, SDC3, SDC4, SEC61G, SEMA4D, SEPTIN7, SERINC1, SERPINA3, SERPINB9, SERPINE2, SERPING1, SERPINH1, SETX, SFMBT2, SFXN5, SGK1, SGSM3, SH2B3, SHTN1, SIRAL2, SKP1, SLC11A1, SLC16A10, SLC1A3, SLC1A4, SLC25A33, SLC29A3, SLC2A3, SLC2A5, SLC31A2, SLC37A4, SLC38A1, SLC38A2, SLC38A7, SLC39A14, SLC44A1, SLC4A4, SLIT1, SMAP2, SMYD2, SNAP25, SNX11, SNX22, SNX29, SNX9, SOCS6, SOD2, SORT1, SPAG5, SPARCL1, SPHK1, SPP1, SPRY2, SPTBN1, SPTLC2, SRGAP2, SRGN, SRI, SRPX, SSH2, ST3GAL1, ST6GAL1, STAT5A, STIP1, STK24, STK25, STMN1, STOM, STON2, STX4, SULF2, SYBU, SYNE1, SYNGR1, SYNGR2, SYT11, SZT2, TAGLN, TBC1D8, TBL3, TCN2, TENT4A, TEP1, TERF2IP, TET2, TF, TFRC, TGFBI, THBS1, THY1, TIMP1, TMCC3, TMEM106C, TMEM130, TMT1A, TNC, TNFAIP2, TNFAIP3, TNFRSF10B, TNFRSF1B, TNR, TP53BP2, TPM1, TPM2, TPM4, TPP1, TPST1, TRIB1, TRIM2, TRIM22, TRIM9, TSC22D1, TSC22D3, TSFM, TSPAN3, TSPAN31, TSPYL1, TSPYL2, TSPYL4, TSR2, TTC31, TTN, TTYH1, TUBA1A, TUBB, TUBB2B, TUBB4A, TUT7, TXNIP, UGP2, ULK3, UNC5C, UQCRC1, USP36, USPL1, UTRN, VAMP5, VAMP8, VCAN, VDAC3, VIM, VPS13B, VSIR, WDR91, WLS, WWTR1, XBP1, XPOT, XYLT1, YWHAG, YWHAH, ZBTB16, ZCCHC24, ZDHHC22, ZFP36, ZFYVE16, ZFYVE21, ZNF292, ZNF394, ZNF460, ZNF462, ZNF548, ZNF7, ZNFX1

Column: 13059_2025_3566_MOESM4_ESM.xlsx-Sig_analysis-targetgene; 13059_2025_3566_MOESM4_ESM.xlsx-Sig_summary-targetgene
Genes (141): AAK1, ADD3, ADGRE2, AKAP12, ANKMY1, ANKRD44, ANXA5, ARL4C, ARPC1B, ATF3, ATG16L2, B3GNT5, BAZ2B, BCAN, BEX3, BTAF1, BTG2, CAMLG, CCL2, CD14, CD274, CDKN2A, CHD7, COL6A1, CORO1A, CRY2, CSRP2, CTSH, CXCL8, CYBB, DDIT3, DDIT4, DENND4B, DGKA, DPF2, DUSP5, ERO1A, FAM107B, FAM120B, FMNL3, GABARAPL1, GLUD1, GNAS, GPNMB, GPR183, GRK3, H1-0, HERC1, HES6, HIVEP3, HMOX1, ICAM1, IFITM3, IGFBP7, ITGB2, KANK1, KAT2B, KAT7, KCNQ2, KIF21B, KLHDC3, LAMP2, LAPTM5, LDHA, LDHB, LHFPL2, MAP1B, MAP3K8, MCM3AP, MIER3, MOB3B, MT2A, MTOR, MYO1F, MYO9B, NAMPT, NAV1, NEK3, NEU1, NFKBIE, NFKBIZ, NGRN, NR4A2, PABPC1, PAPOLG, PDE3B, PI4KA, PIK3CD, PIM1, PIP4K2A, PKD1, PLAUR, PLK3, PMP22, PTGS1, PTGS2, PTPN6, RARRES2, RASGEF1C, RFX3, RGS2, RNF144B, RNF149, S100A16, SCAMP5, SCD5, SCG3, SERPINB9, SGSM3, SLC2A3, SLC44A1, SNX29, SOD2, SPHK1, SPP1, SPTBN1, SRGN, STON2, SYNGR2, TBL3, TERF2IP, TET2, TFRC, TGFBI, TIMP1, TNC, TNFAIP2, TNFAIP3, TP53BP2, TPST1, TSPYL2, TTN, UGP2, ULK3, USP36, VAMP8, VPS13B, WWTR1, XBP1, ZFYVE16, ZNF292
